Paper: PMC11137110 (part 1 of 2)
Gene lists read by software from the paper's tables and supplementary files (Rummagene). Names were converted to human gene symbols, whatever the organism studied; row order is not kept.

Column: 41598_2024_63081_MOESM1_ESM.xlsx-DisGeNET-ACE2
Genes (1707): A1BG A2ML1 AAAS AAK1 AANAT ABCA1 ABCA3 ABCB1 ABCB6 ABCC1 ABCC2 ABCC8 ABHD6 ABL1 ABL2 ABO ABR ABRA ACADM ACCS ACE ACHE ACKR3 ACKR5 ACOD1 ACP5 ACR ACSM3 ACSS2 ADA ADAM10 ADAM17 ADAM8 ADAMTS13 ADAMTS2 ADAR ADCY10 ADCY2 ADGRL4 ADI1 ADIPOQ ADIRF ADM ADORA2A ADRA1A ADRA2B ADSL AFM AGER AGFG1 AGT AGTR1 AGTR2 AHCY AHI1 AHR AHSG AICDA AKAP13 AKR1A1 AKR1B1 AKR1C1 AKR1C2 AKR1C4 AKT1 AKT1S1 ALB ALDH7A1 ALK ALLC AMBP AMH AMPD1 ANG ANGPT1 ANGPT2 ANGPTL2 ANGPTL4 ANKHD1 ANKHD1-EIF4EBP3 ANKS4B ANPEP ANTXR2 ANXA1 ANXA13 ANXA2 ANXA5 AOC3 AOX1 AP2M1 AP5Z1 APBB3 APC APELA APEX1 APEX2 APLN APOA1 APOBEC3A APOE APOH APOL1 APP AQP4 AR ARCN1 ARG1 ARHGAP4 ARHGAP9 ARHGEF15 ARIH1 ARMC9 ARNT ARPC1B ARPP21 ARSB ARSI ARSL ASGR1 ASIP ASL ASPRV1 ASPSCR1 ASXL1 ASZ1 ATAT1 ATF2 ATF4 ATF6 ATM ATN1 ATP12A ATP1A3 ATP4A ATP6AP2 ATP6V0C ATR AVP AXIN2 AXL B2M B3GALNT1 B3GAT1 BAAT BAMBI BATF2 BBS9 BCAR3 BCHE BCL10 BCL2 BCL2L1 BCL6 BCR BCS1L BDKRB1 BDKRB2 BDNF BGLAP BID BLNK BLOC1S4 BLZF1 BMAL1 BMP2 BMP2K BMPER BMPR2 BPI BRAF BRAP BRCA1 BRCA2 BRD2 BRD4 BRS3 BSG BTG3 BTK BTLA BZW1 C16orf82 C1QL1 C1QTNF1 C1S C3 C3orf18 C5 C5AR1 C8G CA1 CA2 CABIN1 CABP4 CAD CADM1 CALCA CALCR CALD1 CALML3 CALR CAMP CANT1 CAPG CARD16 CASP1 CASP3 CASP6 CASP8 CAST CAT CAV1 CBLIF CBLL2 CCDC88A CCHCR1 CCK CCL11 CCL16 CCL18 CCL2 CCL20 CCL21 CCL27 CCL28 CCL3 CCL4 CCL4L1 CCL5 CCL7 CCL8 CCN2 CCR1 CCR2 CCR5 CCR7 CCR9 CCRL2 CCS CD14 CD160 CD163 CD177 CD19 CD1C CD2 CD200 CD209 CD27 CD274 CD28 CD2AP CD300C CD34 CD38 CD4 CD40 CD40LG CD46 CD47 CD48 CD5 CD52 CD53 CD6 CD68 CD69 CD74 CD82 CD83 CD86 CD8A CD9 CDC42 CDCA7L CDH1 CDH4 CDK4 CDK7 CDK9 CDKN2A CDKN3 CDS1 CDSN CDV3 CEACAM1 CEACAM5 CEACAM7 CEL CEP250 CER1 CFB CFD CFH CFI CFP CFTR CGA CGAS CGB5 CHAT CHPT1 CHRM1 CHRM3 CHRNA9 CHRNE CHUK CIITA CISH CIT CKB CKLF CLCN2 CLEC4M CLTA CLTRN CMA1 CMAS CMIP CNDP1 CNR1 CNTN3 CNTNAP2 COA7 COL11A2 COL25A1 COL4A2 COL4A5 COL9A1 COL9A2 COL9A3 COMP COMT COPE COTL1 COX8A CPAP CPB1 CPB2 CPE CPM CPN1 CPOX CPQ CR2 CREB1 CREM CRH CRIP2 CRISPLD2 CRP CRTAC1 CRTAP CRX CRYGC CRYGD CSF1 CSF1R CSF2 CSF3 CSNK2A1 CSNK2A2 CSPG5 CSRP3 CST3 CST7 CTF1 CTLA4 CTNNB1 CTRL CTSB CTSC CTSF CTSK CTSL CUBN CUX1 CWC15 CX3CL1 CXCL1 CXCL10 CXCL12 CXCL2 CXCL3 CXCL5 CXCL8 CXCL9 CXCR1 CXCR2 CXCR3 CXCR4 CXCR6 CYBB CYCS CYGB CYP11A1 CYP1A2 CYP2B6 CYP2C18 CYP2C19 CYP2C8 CYP2C9 CYP2D6 CYP3A4 CYP4F3 CYTIP DAAM1 DAPK3 DBH DBNL DBP DCC DCD DCDC2 DCLK3 DCPS DDC DDIT3 DDOST DDR1 DDX19A DDX41 DDX46 DDX53 DECR1 DEFA4 DEFB4A DEFB4B DES DHDDS DHODH DHPS DHX16 DIO3 DLD DLX3 DMD DMTN DNAH5 DNAH8 DNASE1 DNASE1L3 DNER DNMT3A DNMT3B DNTT DOCK11 DPEP1 DPP4 DPYS DPYSL5 DR1 DSG3 DSP DUOXA1 DUSP28 DUSP4 DUSP5 DYNAP DYRK3 EAF2 EBI3 EBP EBPL ECD EDA EDN1 EDN3 EDNRA EDNRB EEF1A2 EGF EGFR EGR3 EHHADH EHMT1 EIF2AK1 EIF2AK3 EIF4E2 EIF4EBP1 ELANE ELAVL1 ELF3 ELK3 EMB EMP1 ENAH ENO3 ENPEP ENTPD1 EPB41 EPCAM EPHA2 EPHA3 EPHB2 EPO EPX ERAP1 ERAP2 ERAS ERBB2 ERCC2 ERG ERN1 ERVW-1 ESR1 EVA1C EYA1 EZH2 EZR F10 F11 F2 F2R F2RL3 F3 F7 F8 F9 FABP1 FAIM2 FAM168B FAM3B FANCC FAP FAS FASLG FASN FASTK FBF1 FBL FBN1 FCER2 FCGR1A FCGR2A FCGR2B FCGR3A FCGR3B FDXR FEV FGF1 FGF2 FGFBP2 FGL2 FKBP1A FLNB FLOT2 FLT1 FLT3 FLT4 FLVCR1 FN1 FNDC5 FOLH1 FOLR2 FOS FOSB FOXJ1 FOXP3 FRMD7 FRZB FURIN FUT1 FUT3 FUZ FXN FYCO1 G6PD GABRG2 GAD2 GADD45B GAK GALNS GALT GAN GAST GATA3 GATA5 GATM GBP1 GC GCG GCGR GCLC GCNT2 GDF10 GDF15 GEN1 GET4 GFAP GFER GGT1 GGTA1 GGTLC1 GGTLC3 GH1 GIGYF2 GJA1 GJA8 GJB6 GLA GLB1 GLP1R GLS GLS2 GLYAT GML GNAS GNE GNLY GNRH1 GOLGB1 GOLPH3 GORAB GOT1 GOT2 GP5 GP6 GPNMB GPR42 GPR84 GPSM3 GPT GPX1 GRK6 GRN GSDMD GSK3B GSR GTF2A1L GTF2B GTF2F2 GTF2H5 GUSB GYPA GYPC GZMA GZMB H1-0 H2AC18 H2AC20 HAMP HAND2 HAT1 HAVCR2 HBA1 HBB HBG2 HBM HDAC2 HDGFL2 HDGFL3 HEY2 HGF HGFAC HGS HHEX HIF1A HK1 HLA-A HLA-B HLA-C HLA-DOA HLA-DPA1 HLA-DPB1 HLA-DQA1 HLA-DRB1 HLA-DRB3 HLA-E HLA-G HM13 HMGA2 HMGB1 HMGCR HMGN4 HMOX1 HMOX2 HNF1B HNF4A HNRNPC HNRNPK HOXB5 HP HPD HPGDS HPN HPSE HRC HRG HS1BP3 HSD17B6 HSP90AA1 HSPA14 HSPA5 HSPB1 HSPB2 HSPB3 HSPB8 HSPD1 HSPG2 HTR3A HTRA2 HUNK HYCC1 HYLS1 ICAM1 IDH1 IDO1 IFI44 IFI44L IFIH1 IFIT1 IFIT2 IFIT3 IFITM1 IFITM3 IFNA1 IFNA2 IFNAR2 IFNB1 IFNE IFNG IFNGR2 IFNL1 IFNL4 IGF1 IGF1R IGF2R IGFBP3 IGFBP7 IGH IK IKBKG IKZF2 IKZF4 IL10 IL10RA IL10RB IL13 IL15 IL16 IL17A IL17F IL18 IL18R1 IL19 IL1A IL1B IL1R1 IL1RN IL2 IL22 IL23A IL25 IL2RA IL31 IL31RA IL33 IL37 IL38 IL3RA IL4 IL4I1 IL5 IL5RA IL6 IL6R IL6ST IL7 IL7R IL9 IMPA1 IMPACT INS INSIG1 INSRR IP6K1 IP6K2 IRF1 IRF3 IRF6 IRF7 IRF9 ISG15 ISG20 ITGA2B ITGA5 ITGAL ITGAM ITGAV ITGAX ITGB2 ITGB3 ITK ITLN1 ITPA IVD IVNS1ABP JAG1 JAK1 JAK2 JTB JUN JUNB JUND KAT5 KAT8 KCNA3 KCNE1 KCNIP3 KCNJ2 KCNK3 KCNMA1 KDM1A KDM5B KDR KEAP1 KIR2DL4 KIR2DS1 KIR3DL2 KIT KITLG KLK15 KLK3 KLK4 KLK8 KLKB1 KLRC1 KLRC2 KLRD1 KNG1 KRAS KRT10 KRT12 KRT18 KRT19 KRT20 KRT23 KRT31 KRT37 KRT5 KSR1 LAMP3 LAP3 LAT LCN1 LCN2 LCT LDB3 LDHD LDLR LEP LGALS3 LGALSL LGR4 LILRB1 LILRB2 LIPE LITAF LIX1 LNPK LOC102723407 LOC102724197 LOC102724971 LPA LPAR2 LPO LRBA LRP1 LRP2 LSAMP LTF LXN LY6E LYPD4 LYPD8 LYVE1 LZTFL1 MACC1 MAF MAG MAGEE1 MAK16 MALT1 MAMLD1 MAN2A1 MAOA MAOB MAP1A MAP2K7 MAP6 MAPK1 MAPK14 MAPK1IP1L MAPK3 MAPK8 MAPKAPK2 MARCHF2 MARCHF3 MARCHF8 MARCHF9 MARCKSL1 MARK3 MARS1 MAS1 MASP1 MASP2 MAT2A MATK MAVS MAX MB MBD2 MBL2 MBTPS1 MBTPS2 MC1R MC3R MC4R MCAM MCAT MCF2L MCF2L2 MCHR2 MCIDAS MCL1 MCOLN1 MDM2 ME1 MED1 MED12L MED19 MED9 MEFV MET METTL13 MFGE8 MGA MGAM MGLL MGMT MGP MIA MIA3 MIB1 MIEN1 MKI67 MLN MLXIP MME MMEL1 MMP1 MMP12 MMP19 MMP2 MMP3 MMP8 MMP9 MNAT1 MNT MOG MOK MPHOSPH6 MPI MPO MPV17 MPZ MRAP MRC1 MRGPRD MRGPRF MRLN MRO MS4A1 MSN MSR1 MSX2 MT-CO1 MT-CO2 MT-CYB MT1A MT2A MTA2 MTFMT MTG1 MTOR MTR MTUS1 MTX1 MUC1 MUC16 MUC5AC MUC5B MUC7 MUL1 MVP MX1 MXD1 MYCBP2 MYD88 MYLIP NAA10 NAAA NAMPT NANOS2 NAPSA NBEAL2 NBL1 NBN NBPF10 NBPF3 NCAM1 NCAPG2 NCKIPSD NDP NDST1 NDUFAB1 NDUFAF3 NDUFB7 NECTIN1 NEFL NELFCD NELFE NEU1 NFE2L2 NFIA NFKB1 NFKB2 NFKBIA NGF NINL NISCH NKRF NLGN1 NLN NLRP1 NLRP2 NLRP3 NLRP6 NOC2L NOCT NOD2 NOS1 NOS2 NOS3 NOTCH2NLC NPAT NPC1 NPC2 NPEPPS NPM1 NPPA NPPB NPS NPTXR NPY4R NPY4R2 NR0B1 NR1H2 NR1I2 NR2E3 NR3C1 NR3C2 NR4A1 NR5A1 NRL NRM NRP1 NSG1 NT5C1A NT5C2 NT5E NTAN1 NTNG1 NTPCR NTRK1 NUP35 NUSAP1 NXF1 OAS1 OAS2 OAS3 OASL OCA2 OLFM1 OMA1 OMP OPN1MW OPN1MW2 OPN1MW3 OPN1SW OPN4 OPRD1 OPRM1 OPTC ORM1 ORM2 OSBP OSBP2 OSM OSTF1 OTOR OXT OXTR P2RX7 P2RY12 P2RY4 P4HB PACC1 PADI1 PADI2 PADI3 PADI4 PADI6 PAEP PAFAH1B1 PAGR1 PAH PAK1 PALM PALS1 PANK2 PANX1 PAOX PARP1 PARP14 PARP9 PC PCLAF PCSK1N PCSK9 PCTP PCYT1A PDCD1 PDE4A PDE4DIP PDE5A PDF PDGFB PDIK1L PDLIM4 PDXK PECAM1 PF4 PFDN4 PFKFB3 PGF PGR PHB1 PHB2 PHLDA2 PIAS2 PIEZO1 PIGF PIK3C2A PIK3CA PIK3CB PIK3CD PIK3CG PIKFYVE PIP PIPOX PIR PITRM1 PITX1 PKD2L1 PKLR PKM PLA1A PLA2G15 PLA2G1B PLA2G2A PLA2G2D PLA2G4A PLA2G5 PLA2G6 PLAAT4 PLAC8 PLAT PLAU PLAUR PLEK PLEKHM1 PLG PLIN2 PLK3 PLP1 PLP2 PLXNA2 PMAIP1 PMCH PMEL PMP2 PMP22 PNLIP PNO1 PNP POC1A POLA1 POLD1 POLG POMC PON1 PPA1 PPARA PPARG PPARGC1A PPIA PPIB PPIG PPP1CA PPP1R10 PPRC1 PRAC1 PRAME PRB1 PRCC PRF1 PRG4 PRH1 PRH2 PRKAA1 PRKAA2 PRKAB1 PRKCB PRKN PRL PROC PROK1 PROM1 PROS1 PRRT2 PRSS1 PRSS2 PRSS27 PRSS57 PRTN3 PSEN1 PSEN2 PSMB5 PSMB7 PSMD1 PSMD2 PSMD8 PSME3 PSMG1 PSPH PSPN PTBP1 PTCRA PTEN PTGDR PTGDR2 PTGDS PTGES PTGS1 PTGS2 PTH PTH1R PTK2B PTN PTPA PTPMT1 PTPN11 PTPN6 PTPRC PUM3 PYCARD PYURF QKI RAB11A RAB18 RAB1A RAB40B RAB9A RAF1 RAG2 RAPGEF5 RARA RASA1 RB1 RBFOX2 RBFOX3 RBM45 RBM5 RBMS3 RCHY1 REEP5 REG1A REL RELA RELB REM1 REN REPIN1 RERE RETN RHBDF2 RHO RHOD RHOH RIGI RIMS2 RIOX1 RIOX2 RIPK1 RIPK3 RIT1 RNASE1 RNASE2 RNMT RNPC3 ROBO3 RORC ROS1 RPGR RPL4 RPS14 RPS2 RPS20 RPS21 RPS6KA1 RPS6KB1 RRAD RRAS RRM2 RRP8 RSAD2 RTN1 RTN2 RTN4 RUBCN RUNX1 RUNX1T1 RUNX2 S100A1 S100A12 S100A4 S100A6 S100A8 S100A9 S100B S1PR1 SAA1 SAGE1 SAR1A SART3 SAT1 SBK1 SCAI SCD SCN10A SCN11A SCN2A SCN8A SCPEP1 SCT SDC1 SDC2 SDCBP SDS SEA SEC14L2 SECTM1 SELE SELENOP SELP SEPTIN9 SERPINA1 SERPINA3 SERPINA4 SERPINA5 SERPINB1 SERPINC1 SERPINE1 SERPINF2 SERPING1 SERPINH1 SERTAD2 SESN1 SESN2 SET SETBP1 SETD2 SETX SF3B1 SFRP5 SFTPA1 SFTPA2 SFTPC SFTPD SGCA SGCE SGPL1 SGSH SGTA SH2B1 SH2B2 SH2D3A SH2D3C SHBG SHC1 SI SIGLEC10 SIGLEC7 SIGLEC8 SIK1 SIM2 SINHCAF SIRT1 SIRT2 SIRT3 SIRT4 SIRT5 SIRT6 SIRT7 SIT1 SKAP2 SKIC2 SLA SLA2 SLC11A1 SLC11A2 SLC13A1 SLC14A1 SLC16A10 SLC1A5 SLC22A12 SLC22A4 SLC22A6 SLC22A8 SLC25A1 SLC25A10 SLC25A18 SLC25A20 SLC25A3 SLC26A3 SLC26A5 SLC26A8 SLC27A5 SLC28A2 SLC28A3 SLC29A1 SLC2A1 SLC2A10 SLC33A1 SLC34A3 SLC38A7 SLC3A2 SLC4A2 SLC5A2 SLC5A5 SLC6A1 SLC6A19 SLC6A20 SLC6A3 SLC6A8 SLC7A9 SLC9A7 SLC9C1 SLCO1A2 SLCO1B1 SLTM SLURP1 SMARCA1 SMARCAL1 SMARCB1 SMC2 SMIM10L2A SMOC1 SMOX SMPD1 SMS SNAP25 SNCA SNRPE SOAT1 SOCS1 SOCS3 SOD1 SOD2 SOD3 SORD SOS1 SOX3 SOX9 SP1 SPACA9 SPAG5 SPAG9 SPANXB1 SPECC1 SPP1 SPR SPRN SPRTN SQOR SRA1 SREBF2 SRF SRI SRL SRP9 SRPX2 SRR SRRM2 SRY SSTR4 ST14 ST3GAL4 STAT1 STAT3 STAT5A STAT5B STC1 STIL STIM1 STK26 STOML2 STON1 STON1-GTF2A1L STS STT3A STUB1 SULT1E1 SYCP2 SYK SYNPR TAAR6 TAAR8 TAAR9 TAB1 TAB2 TAC1 TACR1 TAF4 TAF5 TAF7L TAF8 TANC2 TAP1 TAPBP TARS1 TAS2R10 TAS2R38 TAT TBC1D8 TBCA TBL1XR1 TBX21 TBXA2R TBXAS1 TBXT TCFL5 TCHP TCIM TCN1 TCN2 TDRD9 TERT TET2 TEX46 TF TFAP4 TFDP1 TFDP2 TFF2 TFPI TFRC TG TGFB1 TGM4 THBD THOP1 THPO THRSP TIGIT TIMP1 TJP1 TLE1 TLE2 TLE3 TLE4 TLR2 TLR3 TLR4 TLR5 TLR7 TLR8 TLR9 TMEM11 TMEM72 TMEM97 TMPRSS11A TMPRSS11D TMPRSS2 TMPRSS4 TNF TNFAIP3 TNFRSF11A TNFRSF13B TNFRSF17 TNFRSF1A TNFRSF21 TNFRSF25 TNFRSF6B TNFSF10 TNFSF11 TNFSF13 TNFSF13B TNFSF14 TNMD TNNI3 TNNT1 TNNT2 TOMM70 TOP3B TOR1A TP53 TP53INP2 TP63 TPCN2 TPI1 TPO TREM2 TRIB3 TRIM21 TRIM56 TRIM63 TRNT1 TRPV1 TRPV4 TSHR TSPAN33 TSPO TTF1 TTR TWIST1 TWNK TXN TXNRD1 TYMP TYMS TYR TYRO3 UBE3A UBXN11 UCN2 UGCG UGT1A1 UMOD UNG UQCC1 USF1 USF2 USO1 USP13 USP18 USP9X UTP25 VANGL2 VCAM1 VDR VEGFA VEGFD VHLL VIM VIPR1 VPS51 VWF WAS WASHC1 WDTC1 WFDC2 WLS WNK3 WNT11 WNT5A XAF1 XCL1 XCR1 XK XPNPEP1 XPO1 YARS1 YJU2B YWHAE YWHAQ ZBP1 ZBTB17 ZBTB32 ZC3HAV1 ZDHHC2 ZFYVE9 ZGLP1 ZGPAT ZMYM2 ZMYND10 ZNF135 ZNF384 ZNF415 ZNF469 ZNF608 ZNF675 ZNF687 ZNF699 ZUP1

Column: 41598_2024_63081_MOESM1_ESM.xlsx-OMIM-IFNLR1
Genes (14): GLRA2 IFNAR1 IFNAR2 IFNL1 IFNL2 IFNL3 JAK1 OAS1 SLC13A3 STAT2 TLR7 TYK2 UGT2A1 UGT2A2

Column: 41598_2024_63081_MOESM1_ESM.xlsx-PharmGKB-ACE2
Genes (6): ACE ACE2 AGT AGTR1 IFITM3 TMPRSS2

Column: 41598_2024_63081_MOESM1_ESM.xlsx-TTD-COVID-19_rep
Genes (77): AAK1 ABCC1 ACE2 AGTR1 ANGPT2 ATP1A1 ATP6AP1 ATP6V1A BCHE BRD2 BRD4 BSG BTK C5 C5AR1 CCR5 CEP250 COMT CSF2 CSNK2A2 CTSL CXCL8 DCTPP1 DHODH DNMT1 DPP4 EIF4E2 F2RL1 FKBP10 FKBP15 FKBP7 FURIN GAK GLA HDAC2 IFNG IL10 IL1B IL1R1 IL6 IMPDH1 IMPDH2 JAK1 JAK2 LARP1 LOX MAP2K1 MAP2K2 MARK2 MARK3 MRC1 MTOR NDUFAF2 NDUFB9 NEK9 PDE5A PIK3CD PIK3CG PLOD2 PPIA PPIF PRKACA PTGES2 RIPK1 SIGMAR1 SLC33A1 SLC6A15 TBK1 TLR2 TLR3 TLR6 TLR9 TMEM97 TMPRSS2 TNF TPCN2 VCP

Column: 41598_2024_63081_MOESM1_ESM.xlsx-GSE211378_0_01_FC_0_1-CXCR3
Genes (200): ACKR3 ACOX1 ACSL1 ADGRG3 ADORA2A AGT AIF1 ALOX12 ALOX15 ALOX5 ALOX5AP ATP6V0D1 BATF BCL2L1 BDKRB1 BDKRB2 BLK C3 CCL14 CCL18 CCL2 CCL20 CCL21 CCL25 CCL26 CCL7 CCR10 CCR2 CCR3 CCR6 CCR8 CD163 CD19 CD22 CD27 CD274 CD276 CD3E CD40LG CD79A CD80 CD84 CR1 CRP CSF2 CXCL10 CXCL12 CXCL14 CXCL5 CXCL6 CYP2E1 DDAH2 DEFA4 ELANE FBXO6 FOS GATA3 GBA1 GBP1 GBP5 GNLY GSTM4 GUCY1A1 GZMB GZMH HCK HDC HLA-A HLA-DMB HLA-DQB1 HLA-DRA HLX HPGD HSD11B1 IDO1 IFI16 IFI27 IFI35 IFIT1 IFIT2 IFIT3 IFNA2 IFNA5 IFNGR2 IFNK IFNLR1 IFNW1 IKBKE IL10RB IL12A IL12B IL13 IL13RA2 IL17A IL17RC IL18BP IL18RAP IL19 IL1RAP IL1RAPL1 IL2 IL25 IL26 IL27RA IL2RA IL31 IL33R IL36B IL36G IL36R IL36RN IL38 IL4 IL6 IL6R IL7R IL9 IL9R IRF9 ITGB7 ITK ITLN1 ITPR3 JUN KIR2DL1 KIR2DL3 KLRC1 KLRD1 KLRK1 LAMP3 LCN2 LDHB LEF1 LGALS3 LIF LILRA5 LILRA6 LTA4H LTF MARCO MME MRC1 MS4A7 MVP MX1 MYC MYD88 NAMPT NCF1 NCF2 NEO1 NFATC4 NLRP3 NOD2 NOS2 NOTCH1 NT5E OAS2 OAS3 PANX1 PIK3R3 PIK3R6 PLAT PLAU PXN PYCARD RELA RELB RHOG RSAD2 RUNX3 S100A12 SELE SIGLEC5 SLC11A1 SLC2A3 SOD2 SPIB STAT1 STAT2 TBXAS1 TCL1A TCN2 TGFB1 TGFB3 THBS1 TLR3 TLR5 TLR8 TMEM140 TNFRSF17 TNFSF18 TNFSF9 TRAF3 ULK1 VCAM1 VWF WIPI1 XAF1 ZBP1

Column: 41598_2024_63081_MOESM2_ESM.xlsx-GSE31210-COL10A1
Genes (2318): AADAC AADACL2 ABCA12 ABCA3 ABCA4 ABCA6 ABCA8 ABCA9 ABCB1 ABCC3 ABCC9 ABCG1 ABCG2 ABHD6 ABI3BP ABLIM3 ABTB1 ACACB ACADL ACAT1 ACE ACE2 ACKR1 ACKR3 ACKR4 ACMSD ACOT11 ACOXL ACP6 ACSF3 ACSL5 ACSM2A ACSS3 ACTG2 ACTN2 ACVRL1 ADAM12 ADAM23 ADAM28 ADAM33 ADAM8 ADAMDEC1 ADAMTS1 ADAMTS15 ADAMTS16 ADAMTS17 ADAMTS8 ADAMTS9 ADAMTSL1 ADAMTSL3 ADARB1 ADCY4 ADCY7 ADCY8 ADCYAP1 ADCYAP1R1 ADD2 ADGB ADGRB3 ADGRD1 ADGRE1 ADGRE3 ADGRF1 ADGRF4 ADGRG3 ADGRG4 ADGRG6 ADGRL2 ADGRL3 ADGRL4 ADH1B ADIRF ADM5 ADORA3 ADPRH ADRA1A ADRB1 ADRB2 ADSS2 ADTRP AFAP1L1 AFF2 AFF3 AGBL1 AGER AGMAT AGPAT4 AGR2 AGTPBP1 AGTR1 AGTR2 AHNAK AIF1L AIFM3 AIM2 AKAP12 AKNAD1 AKR1B10 AKT3 ALB ALDH18A1 ALDH1A1 ALDH1A2 ALDH3B2 ALDOB ALG1 ALKAL2 ALOX5 ALPK2 AMER2 ANGPT1 ANGPT2 ANGPTL1 ANGPTL7 ANK2 ANKDD1A ANKFN1 ANKRD1 ANKRD22 ANKRD29 ANKRD7 ANLN ANO2 ANO3 ANOS1 ANP32E ANTXR1 ANXA1 ANXA3 ANXA9 AOC1 AOC3 AOX1 AP1G2 AP1M2 AP1S1 APBB2 APELA APOL3 APOLD1 AQP1 AQP4 AQP9 ARAP3 ARC ARG1 ARG2 ARGLU1 ARHGAP28 ARHGAP29 ARHGAP31 ARHGAP44 ARHGAP6 ARHGEF10 ARHGEF15 ARHGEF16 ARHGEF19 ARHGEF26 ARHGEF39 ARK2C ARL14 ARL9 ARPC4 ARRB1 ARSD ARSL ART4 ASF1B ASPA ASPH ASPHD1 ASPM ASTN1 ATAD2 ATOH8 ATP10B ATP1A2 ATP1B1 ATP2A2 ATP6V0A2 ATP6V0D2 ATP6V1C2 ATP8A2 AUNIP AURKA AURKB AVL9 AVPR1A AZU1 B3GALNT1 B3GALT2 B3GNT3 BAALC BAAT BAIAP2 BAIAP2L1 BCAT1 BCHE BCL11A BCL2L14 BCL2L15 BCL6B BCO1 BDNF BEAN1 BET1L BEX1 BHLHE22 BICDL1 BIK BIRC5 BLACAT1 BLNK BLVRA BMAL2 BMP2 BMP5 BMP6 BMP8A BMPER BMPR1B BMPR2 BMX BNIP2 BPIFA1 BRIP1 BSND BTBD18 BTG1 BTNL9 BUB1 BUB1B BUB3 BZW2 C10orf67 C11orf86 C11orf97 C14orf132 C18orf21 C1GALT1 C1QTNF2 C1QTNF6 C1QTNF7 C1orf115 C1orf21 C1orf53 C1orf87 C2CD4A C5AR1 C5orf46 C6 C7 C8B C8orf88 C9orf72 CA10 CA14 CA2 CA3 CA4 CAB39L CABCOCO1 CABYR CACNA1D CACNA2D2 CACNB2 CACNB4 CADM2 CALCRL CAMK2N1 CAMP CANT1 CAPN8 CARD14 CASK CASKIN1 CASKIN2 CASP12 CASQ2 CASS4 CAT CATSPERB CAV1 CAV2 CAV3 CAVIN1 CAVIN2 CBFA2T3 CBLC CBLN4 CBX8 CCBE1 CCDC102B CCDC141 CCDC169 CCDC178 CCDC198 CCDC24 CCDC50 CCDC68 CCDC69 CCDC85A CCIN CCK CCL13 CCL19 CCL22 CCL23 CCM2L CCN4 CCN5 CCN6 CCNA2 CCNB1 CCNB2 CCNE1 CCNF CCNO CCR4 CCR8 CD101 CD160 CD164 CD180 CD19 CD1A CD207 CD24 CD300A CD300LG CD34 CD36 CD52 CD5L CD79A CD84 CD93 CDC20 CDC25A CDC25C CDC42EP1 CDC42EP2 CDC45 CDC6 CDCA2 CDCA3 CDCA5 CDCA7 CDCA8 CDCP1 CDH1 CDH13 CDH19 CDH3 CDH5 CDH6 CDHR3 CDK1 CDKL1 CDKL5 CDKN1C CDKN2A CDKN2B CDKN3 CDO1 CDT1 CEACAM1 CEACAM5 CEACAM7 CEBPD CELA2B CELF2 CELF5 CELSR1 CELSR3 CEMIP CENPE CENPF CENPI CENPK CENPM CENPU CEP126 CEP15 CEP43 CEP55 CERS6 CES3 CETP CFAP100 CFAP161 CFAP210 CFAP251 CFAP46 CFAP52 CFAP91 CFB CFD CFL2 CFP CFTR CHAF1B CHEK1 CHI3L1 CHN1 CHRDL1 CHRM1 CHRM3 CHRNA1 CHST6 CILP2 CIMAP1C CKAP2 CKAP2L CKM CLC CLDN1 CLDN11 CLDN18 CLDN2 CLDN3 CLDN4 CLDN5 CLDN6 CLEC12A CLEC12B CLEC14A CLEC1A CLEC2B CLEC4E CLEC4M CLIC3 CLIC5 CLIC6 CLPTM1L CLRN3 CLSPN CLSTN2 CLTRN CLU CMKLR1 CMTM2 CNFN CNGA3 CNGB1 CNIH3 CNKSR2 CNN1 CNOT7 CNR1 CNRIP1 CNTLN CNTN1 CNTN6 CNTNAP3 COA1 COBLL1 COCH COL11A1 COL13A1 COL17A1 COL1A1 COL22A1 COL24A1 COL3A1 COL4A3 COL4A6 COL5A1 COL6A5 COL6A6 COL9A3 COLEC10 COLGALT2 COMP COPB1 CORO2B COX7A1 COXFA4L3 CP CPA3 CPB2 CPEB1 CPED1 CPNE4 CR2 CRABP2 CRACD CRACDL CREM CRISPLD2 CRLF1 CRTAC1 CRYAB CRYM CSF3 CSMD1 CSPG4 CSRNP1 CST1 CST2 CST4 CTHRC1 CTNNAL1 CTNND2 CTSW CTTN CTXND1 CUL3 CWH43 CX3CL1 CXCL12 CXCL13 CXCL14 CXCL2 CXCL3 CXCL5 CXCR1 CXCR2 CXCR5 CYB5R5 CYCS CYP24A1 CYP26A1 CYP27B1 CYP27C1 CYP2J2 CYP3A5 CYP3A7-CYP3A51P CYP4B1 CYP4F12 CYP4F3 CYP7A1 CYP7B1 CYRIA CYYR1 DACH1 DAGLA DAP DAPK2 DAPL1 DBH DBNDD1 DCC DCDC2 DCHS1 DCN DDIT4L DDX43 DELE1 DENND1A DENND2A DENND3 DEPDC1 DEPDC1B DEPTOR DERL3 DES DGKE DGKH DHRS13 DIAPH2 DIAPH3 DIO2 DIPK2B DKK2 DLC1 DLG3 DLGAP1 DLGAP5 DLL1 DLX5 DMAC2 DMRT2 DMRTA2 DNAH1 DNAH12 DNAH14 DNAH17 DNAH2 DNAH9 DNAI2 DNAJB4 DNAJC12 DNAJC15 DNAJC22 DNASE1L3 DNASE2B DNM1L DOCK4 DOK5 DOK6 DPEP1 DPEP2 DPP10 DPP4 DPP6 DPT DPY19L1 DPY19L2 DRC2 DSC2 DSG2 DSP DST DSTN DTHD1 DTNB DUOX1 DUOXA1 DUSP1 DYDC1 DYNC1I2 DYNLT5 DZIP1 E2F7 E2F8 EBF1 EBF2 ECE2 ECM2 ECRG4 ECSCR ECT2 EDN1 EDN2 EDN3 EDNRB EEF1A2 EFCC1 EFEMP1 EFNA2 EFNA4 EFR3B EGF EGFL7 EGFR EGLN3 EGR3 EHD2 EHD4 EHF EIF1 EIF3M EIF4EBP2 EIF5 ELAPOR1 ELAPOR2 ELF3 ELMO3 ELMOD2 EMB EMCN EME1 EML1 EMP1 EMP2 EN2 ENC1 ENDOU ENG ENO1 ENPP2 ENPP3 ENPP6 ENTPD7 ENTREP1 ENTREP2 EOGT EPB41L2 EPB41L3 EPB41L5 EPHA10 EPHA5 EPHB2 EPHB3 EPHX3 EPN3 EPS8L1 EPYC ERBB4 ERCC6L ERG ERICH3 ERICH5 ERO1A ERP44 ERVFRD-1 ESAM ESCO2 ESPL1 ESRP1 ESYT2 ETS1 ETV4 EXO1 EXOC3L1 EXOC6 EYA4 EZH2 F10 F11 F12 F2RL1 F3 FA2H FAAH2 FABP4 FABP5 FABP7 FAM107A FAM110D FAM111B FAM124A FAM124B FAM13C FAM162B FAM167A FAM171A1 FAM199X FAM43A FANCA FANCI FAP FAR2 FARP1 FAT3 FAXC FAXDC2 FBLN1 FBLN5 FBXL18 FBXO16 FBXO17 FBXO32 FBXW2 FCGBP FCGR3B FCN1 FCN3 FCRL2 FCRL4 FCRL5 FCRLA FDCSP FEN1 FERMT1 FEZ1 FFAR4 FGD5 FGD6 FGF10 FGF11 FGF12 FGF14 FGF18 FGF2 FGF7 FGFBP2 FGFR2 FGFR4 FGL1 FGR FHAD1 FHL1 FHL2 FHL5 FIBIN FIGLA FIGN FILIP1 FILIP1L FKBP5 FLACC1 FLI1 FLNC FLRT3 FLT1 FLT4 FMO2 FNDC1 FNDC4 FOSB FOXA1 FOXA3 FOXE1 FOXF1 FOXF2 FOXM1 FOXO1 FOXO6 FOXP1 FOXP2 FPR1 FPR2 FRAS1 FREM1 FREM3 FRK FRMD3 FRMD4A FRMD5 FRY FST FSTL1 FSTL4 FTCD FUCA1 FUT1 FUT2 FUT3 FUT6 FUT8 FUT9 FXYD1 FXYD6 FYB2 FYN FZD10 FZD4 GABARAPL1 GABBR2 GABRA2 GABRB2 GABRQ GAD1 GADD45B GALE GALNT10 GALNT13 GALNT16 GALNT2 GALNT3 GALNT6 GALNT7 GAMT GARIN5A GAS1 GATA2 GATA6 GCAT GCNT3 GDF10 GDF15 GDPD1 GFOD1 GFPT1 GFRA1 GFRA2 GFRA3 GFUS GGCT GGCX GGT5 GHR GIMAP1 GIMAP6 GIMAP7 GIMAP8 GINS1 GINS2 GINS4 GIPC2 GJA4 GJA5 GJB1 GJB2 GJB6 GJC1 GKN2 GLB1L2 GLB1L3 GLDN GLIPR2 GLS2 GMDS GNAT2 GNG11 GNGT1 GNL1 GNLY GOLGA7B GOLM1 GOLT1A GPA33 GPBAR1 GPC3 GPD1 GPER1 GPIHBP1 GPM6A GPM6B GPR146 GPR160 GPR161 GPR162 GPR17 GPR19 GPR20 GPR37 GPR4 GPR82 GPR84 GPR87 GPRC5A GPRIN2 GPT2 GPX2 GPX3 GREM1 GREM2 GRHL1 GRHL2 GRHL3 GRIA1 GRIA3 GRIK2 GRIN3A GRK5 GRTP1 GSDMB GSTA3 GSTM5 GTSE1 GUCA1A GUCY1A2 GYG2 GYPC GYPE GZMB GZMH H1-3 H1-5 H2AC17 H2AC8 H2AJ H2BC11 H2BC14 H2BC17 H2BC5 H2BC9 H3C7 H4C11 HABP2 HACD1 HAS1 HBB HBD HBEGF HBS1L HCAR3 HDC HDGFL3 HECW1 HECW2 HEG1 HELLS HEMGN HES6 HEY1 HEYL HGD HGF HHIP HIBADH HIF3A HIGD1B HILPDA HINT3 HJURP HK3 HKDC1 HLA-DOB HLA-DQB2 HLCS HLF HMBOX1 HMGA1 HMGA2 HMGB3 HMGCLL1 HMGCS2 HMHB1 HMMR HNF4G HOATZ HOOK1 HORMAD1 HOXA3 HOXA4 HOXA5 HOXC11 HOXD1 HRCT1 HS6ST2 HSD17B6 HSH2D HSPA12B HSPA13 HSPA1L HSPB2 HSPB3 HSPB8 HTR3A HYAL1 HYAL2 IBSP ICAM2 ID1 ID2 ID3 ID4 IDS IFRD1 IFT57 IGF2BP3 IGFBP3 IGFBP6 IGFBPL1 IGFL2 IGLL5 IGSF10 IGSF3 IGSF9 IKZF2 IL11 IL17D IL18R1 IL18RAP IL1A IL1R2 IL22RA2 IL2RA IL33 IL33R IL36G IL37 IL3RA IL4I1 IL5RA IL6 ILDR1 INAVA INKA1 INMT INPP4B INPP5A INSC INSYN1 INTS11 INTS4 IQCN IQGAP3 IRAK3 ITGA1 ITGA11 ITGA8 ITGB8 ITGBL1 ITIH3 ITIH5 ITLN1 ITM2A ITPKA ITPR1 ITPRIP IVL IYD JAKMIP2 JAM2 JAM3 JCAD JMJD4 JMJD6 JPT1 JUND KALRN KANK3 KANK4 KAZN KCNA5 KCNAB1 KCNB1 KCNE1 KCNJ16 KCNJ8 KCNK1 KCNK12 KCNK15 KCNK17 KCNK3 KCNK5 KCNMB2 KCNMB4 KCNN3 KCNN4 KCNQ2 KCNQ3 KCNQ5 KCNT2 KCTD15 KCTD16 KDELR2 KDELR3 KDM4C KHDC1 KIAA0040 KIAA0408 KIAA1217 KICS2 KIF11 KIF14 KIF15 KIF16B KIF17 KIF18B KIF20A KIF23 KIF26A KIF26B KIF2C KIF4A KIF6 KIFC1 KIR2DS5 KISS1R KIT KL KLB KLC3 KLF15 KLF2 KLF4 KLF6 KLF9 KLHDC7A KLHDC8A KLHL4 KLHL41 KLK10 KLK7 KLRD1 KLRF1 KLRG2 KNL1 KREMEN2 KRT14 KRT15 KRT16 KRT19 KRT222 KRT4 KRT6A KRT6B KRT75 KRT76 KRT8 KRT80 KRT81 KRTAP4-1 KRTCAP3 L3MBTL1 LAD1 LAMA3 LAMA4 LAMC3 LAMP3 LAMP5 LAPTM4B LATS2 LCN2 LCN6 LCOR LCT LDB2 LDB3 LDLR LEMD1 LGALSL LGI2 LGI3 LGI4 LGR4 LGSN LHFPL6 LIFR LILRA1 LILRA2 LILRB2 LIMCH1 LIMD1 LIMD2 LIMS2 LIN7A LMCD1 LMF1 LMO2 LMO7 LMOD1 LONRF1 LPL LRATD1 LRCH2 LRG1 LRIG3 LRP4 LRRC15 LRRC18 LRRC2 LRRC31 LRRC32 LRRC36 LRRC8E LRRFIP1 LRRK2 LRRN3 LRRN4CL LRRTM2 LRRTM4 LSAMP LSR LTB LTBP4 LVRN LY6D LY6E LYNX1 LYPD1 LYPD3 LYVE1 MAB21L3 MACC1 MAD2L1 MAF MAFF MAFG MAGIX MAL MAMDC2 MANEAL MAOB MAP2 MAP3K13 MAP3K19 MAP3K20 MAP3K8 MAP7D2 MAPK11 MAPK13 MAPK14 MAPK6 MAPKAP1 MAPT MARCO MARVELD3 MASP1 MAST1 MB MCAM MCC MCEMP1 MCHR1 MCM10 MCM2 MCM4 MCOLN3 MCRIP2 MDK MEGF10 MEIS1 MEIS2 MELK MELTF MEOX1 MEOX2 MEP1A MESP1 MESP2 MEX3A MFAP3L MFAP4 MFAP5 MFNG MFSD6L MGAM MGAT3 MGAT4A MICALL2 MICU3 MIF MINAR1 MKI67 MKX MME MMP1 MMP10 MMP11 MMP12 MMP13 MMP14 MMP15 MMP17 MMP28 MMP3 MMP7 MMP8 MMP9 MMRN1 MMRN2 MND1 MNX1 MOGAT1 MPDZ MPZL2 MRAP2 MRC1 MRGPRF MROH1 MS4A1 MS4A15 MS4A2 MS4A7 MSI2 MSMB MSR1 MSRB3 MSX1 MT1E MT1F MT1G MT1H MT1HL1 MT1M MT1X MTA3 MTCL2 MTMR3 MTUS2 MUC1 MUC13 MUC16 MUC20 MUC3B MUC5B MUSK MVB12B MXD1 MXRA5 MXRA7 MYBL2 MYBPC2 MYBPH MYCT1 MYEOV MYH10 MYH11 MYH2 MYL12A MYL9 MYLK MYNN MYO15B MYO3B MYO6 MYO7A MYOC MYOCD MYOM2 MYOT MYOZ2 MYRF MYRFL MYRIP MYT1 MYZAP N4BP2L2 NAALAD2 NAP1L4 NAP1L5 NAV2 NCAPG NCAPH NCKAP5 NDC80 NDRG2 NDRG4 NEBL NECAB1 NECTIN4 NEDD4L NEGR1 NEIL3 NEK2 NEK5 NEK6 NES NETO1 NEXN NFASC NFIA NFIB NGEF NHS NHSL1 NHSL2 NICOL1 NKAPL NKD1 NKG7 NKTR NKX3-2 NLGN1 NLN NLRC4 NLRP12 NME1 NMU NOL12 NOS1 NOS3 NOSTRIN NOTCH4 NOVA2 NOX1 NOX4 NPAS2 NPC1 NPC1L1 NPNT NPR1 NPR3 NPY1R NQO1 NR2C1 NR2E1 NR2F2 NR4A1 NR4A2 NR4A3 NR5A2 NRARP NRG1 NRG3 NRIP3 NRK NRN1 NRXN1 NT5DC1 NT5E NTN4 NTNG1 NTRK2 NTRK3 NUDT4 NUF2 NUP210 NUP62CL NUP88 NUSAP1 NXF3 NXPE3 OCIAD1 OCIAD2 ODAM ODAPH OGFOD1 OGN OIP5 OLFML1 OLFML2A OLR1 ONECUT2 OR1J2 OR2L2 ORC1 ORC6 OSBPL3 OSBPL6 OSMR OSR1 OTOGL OTUB2 OTUD7A OTULIN OTULINL OVOL1 P2RX1 P2RY1 P2RY12 P2RY14 P2RY6 P3H2 P3H4 P4HA3 PABPC1L PABPC5 PACRG PADI4 PAFAH1B2 PAFAH1B3 PAICS PAK1 PAK4 PAK6 PALD1 PALMD PAQR5 PARVB PAX5 PAX9 PBK PC PCCB PCDH10 PCDH12 PCDH17 PCDH7 PCDH9 PCDHGB7 PCGF3 PCLAF PCM1 PCNX2 PCOLCE2 PCP4 PCP4L1 PCSK1N PCSK2 PCSK5 PCSK9 PCYT1B PDCD1LG2 PDE1C PDE2A PDE3B PDE4D PDE5A PDE6A PDE7B PDE8B PDGFB PDIA4 PDK4 PDLIM2 PDLIM3 PDZD2 PDZK1IP1 PDZRN3 PDZRN4 PEAK1 PEAR1 PEBP4 PECAM1 PEG3 PF4 PGAP1 PGAP4 PGC PGLYRP1 PGM2L1 PGM5 PGR PHACTR1 PHACTR2 PHEX PHKA1 PHLDA2 PHLDB2 PIAS2 PID1 PIEZO2 PIK3C3 PIK3R1 PIK3R4 PIP5K1B PITPNM2 PITX1 PITX2 PKDCC PKHD1 PKHD1L1 PKIA PKIB PKIG PKNOX2 PLA2G1B PLA2G2D PLA2G7 PLAAT1 PLAC1 PLAC9 PLAGL1 PLAU PLCB4 PLCE1 PLCXD3 PLEK2 PLEKHA6 PLEKHG4B PLEKHH2 PLLP PLP1 PLPP2 PLPP3 PLPP4 PLPP5 PMAIP1 PMCH PMEPA1 PMP22 PMS1 PNKD PNMA3 PODXL PODXL2 POF1B POGK POLQ PON1 PON3 POU2AF1 POU2F3 POU3F2 PPARG PPARGC1A PPARGC1B PPAT PPBP PPEF1 PPFIA1 PPFIBP1 PPM1F PPME1 PPP1R14A PPP1R14B PPP1R14D PPP1R16B PPP1R3C PPP4R4 PRAM1 PRDM11 PRDM5 PRELP PREX1 PREX2 PRG4 PRICKLE2 PRIMA1 PRKCE PRKCH PROC PROK2 PROM1 PROM2 PRPH PRR36 PRSS12 PRSS16 PRSS2 PRSS35 PRTG PRX PSAT1 PTCH1 PTGDR PTGER3 PTGES PTGFR PTGFRN PTGIS PTK2 PTK6 PTN PTPN21 PTPN5 PTPRB PTPRD PTPRF PTPRG PTPRH PTPRM PTPRO PTPRR PTTG1 PUSL1 PYCR1 PYCR3 PZP QKI QPRT QTRT2 RAB11A RAB11FIP1 RAB23 RAB25 RAB26 RAB27A RAB27B RAB38 RAB3B RAD18 RAD21L1 RAD51AP1 RAD51B RAD54L RADIL RADX RAI2 RALGPS2 RAMP2 RAMP3 RANBP3L RAP1A RAPGEF3 RAPGEF4 RASAL1 RASAL2 RASGEF1A RASIP1 RASL10A RASL12 RASSF2 RASSF6 RASSF9 RBM20 RBM24 RBM34 RBMS2 RBMS3 RBP4 RBP7 RBPMS RBPMS2 RCAN3 RCC1 RCCD1 RDM1 RDX RECK RECQL4 REEP1 REEP6 RELN RERG RERGL RETN RETREG1 RFLNB RGCC RGS10 RGS11 RGS12 RGS13 RGS17 RGS2 RGS22 RGS5 RGS7 RHBDL1 RHBDL2 RHD RHOJ RHOV RIMKLA RIPOR1 RMC1 RMI2 RNF112 RNF125 RNF144B RNF182 RNF207 RNF24 RNF43 RNFT2 ROBO2 ROBO4 RORB RPGR RPL15 RPL39L RPP30 RPS15 RPS19 RPS6KL1 RRM2 RS1 RSPH4A RSPO1 RSPO2 RSPO3 RTCA RTKN2 RUFY2 RUNDC3B RUNX1T1 RUNX2 RXFP1 RYBP RYR2 RYR3 S100A10 S100A12 S100A2 S100A3 S100A4 S100A8 S100B S100P S1PR1 S1PR3 S1PR5 SACK1A SACK1B SACK1E SACK1F SALL1 SALL4 SAMD12 SAMD4A SAMD5 SARM1 SART1 SASH1 SAXO2 SBK1 SBSPON SCAI SCARA3 SCARA5 SCEL SCG5 SCGB1A1 SCN1A SCN2B SCN3A SCN3B SCN4B SCN7A SCN8A SCNN1G SCUBE3 SDC1 SEC14L3 SEC24A SEL1L2 SEL1L3 SELE SELP SEMA3D SEMA3F SEMA3G SEMA4B SEMA5A SEMA6A SEMA6D SERINC2 SERPINB2 SERPINB5 SERTAD4 SERTM1 SETBP1 SEZ6L2 SFN SFRP1 SFRP4 SFTPC SFTPD SFXN1 SGCA SGCD SGCE SGCG SGIP1 SGPL1 SGPP2 SH2D1B SH2D3C SH3BP5 SH3GL2 SH3GL3 SH3RF2 SHANK3 SHC3 SHCBP1 SHE SHOC1 SHROOM4 SIGLEC11 SIGLEC16 SIGLEC6 SIK1 SIK2 SIX1 SIX2 SIX4 SKA3 SLAMF7 SLC11A1 SLC12A8 SLC13A3 SLC14A1 SLC16A7 SLC19A3 SLC1A1 SLC1A3 SLC1A7 SLC24A2 SLC24A4 SLC25A10 SLC25A15 SLC25A27 SLC27A6 SLC28A3 SLC29A2 SLC29A4 SLC2A1 SLC2A11 SLC2A3 SLC2A5 SLC30A9 SLC35F2 SLC35F3 SLC39A11 SLC39A4 SLC39A8 SLC41A2 SLC44A4 SLC44A5 SLC46A1 SLC46A2 SLC51B SLC52A1 SLC52A3 SLC5A7 SLC5A9 SLC60A1 SLC67A1 SLC67A2 SLC6A13 SLC6A16 SLC6A2 SLC6A4 SLC7A11 SLC9A1 SLC9A2 SLC9A7 SLCO1A2 SLCO1B3 SLCO2A1 SLCO4A1 SLCO4C1 SLCO5A1 SLFN13 SLIT2 SLIT3 SMAD6 SMAD9 SMIM1 SMIM22 SMIM31 SMPDL3B SMPX SMTNL2 SMURF1 SNAP25 SNCA SNCG SNRK SNTG1 SNTG2 SNX2 SNX22 SNX25 SNX5 SOBP SOCS2 SORBS1 SORBS2 SORD SOSTDC1 SOX11 SOX17 SOX18 SOX2 SOX4 SOX5 SOX7 SP8 SPAAR SPAG4 SPAG5 SPAG8 SPC24 SPC25 SPDEF SPEF2 SPIB SPIDR SPINK1 SPINK13 SPINK4 SPMIP6 SPOCK2 SPP1 SPP2 SPRING1 SPRR1A SPRR1B SPRYD7 SPTB SPTBN1 SPX SRCIN1 SRD5A1 SRD5A3 SRL SRPX SRPX2 SSBP2 SSR4 SSTR1 ST14 ST6GALNAC1 ST6GALNAC3 ST6GALNAC5 STARD13 STARD8 STARD9 STC1 STEAP1 STEAP3 STIL STK31 STK32A STK38 STMN2 STON1 STX11 STX1A STXBP6 STYK1 STYXL1 SUGCT SULF1 SULT1C2 SULT1C4 SULT4A1 SUSD4 SVEP1 SVIP SYCE3 SYCP3 SYDE2 SYN2 SYNE1 SYNE4 SYNGR3 SYNM SYNPO2 SYNPO2L SYT12 SYT15 SYT16 SYT2 SYT7 TAC1 TACC1 TACR1 TADA1 TAFA2 TAL1 TAMALIN TBX2 TBX3 TBX4 TBX5 TBXA2R TC2N TCEAL2 TCEAL7 TCF21 TCF4 TCN1 TDO2 TDRD5 TDRKH TEDC2 TEK TEKT3 TEKT5 TENM1 TENM2 TENM4 TENT5B TEX11 TEX14 TEX9 TFAP2A TFAP2C TFAP2D TFR2 TGFBR2 TGFBR3 TGM1 THADA THBD THBS1 THBS2 THSD7A TICRR TIE1 TIFAB TIGIT TIMP1 TIMP3 TINCR TIPE3 TK1 TKTL1 TLCD1 TLE4 TLL1 TLL2 TLNRD1 TLR4 TLR8 TM4SF1 TM4SF18 TM4SF4 TMC4 TMC5 TMCC3 TMED3 TMEM100 TMEM106B TMEM108 TMEM116 TMEM132C TMEM139 TMEM144 TMEM177 TMEM178A TMEM181 TMEM182 TMEM184A TMEM204 TMEM232 TMEM238 TMEM45B TMEM47 TMEM54 TMEM63A TMEM63C TMEM74B TMEM88 TMEM92 TMIE TMOD1 TMOD2 TMPO TMPRSS11E TMPRSS13 TMPRSS4 TMT1A TMT1B TMTC1 TNFRSF10D TNFRSF12A TNFRSF21 TNFSF11 TNFSF14 TNIP1 TNNC1 TNNI2 TNPO1 TNR TNS1 TNS2 TNS4 TOP2A TOP6BL TOX2 TOX3 TP63 TPBG TPPP TPPP3 TPSAB1 TPX2 TRABD TRABD2B TRAF4 TRAIP TRHDE TRIM2 TRIM31 TRIM5 TRIM58 TRIM59 TRIM63 TRIM71 TRIP13 TROAP TRPC3 TRPC4 TRPC6 TRPM6 TRPM8 TRPV2 TSC2 TSHR TSPAN18 TSPAN2 TSPAN6 TSPAN7 TTC22 TTC23 TTC28 TTC29 TTC39A TTC9 TTK TTLL7 TTN TUB TUBB1 TUBB6 TXNDC17 TXNL1 TYMS UACA UBASH3B UBE2C UBE2T UBFD1 UGT2B15 UGT2B28 UGT2B4 UGT8 UHRF1 ULK4 UMODL1 UNC13C UNC5CL UPK3B UQCRB UROS USHBP1 USP2 USP31 VAPA VEPH1 VGLL3 VIP VIPR1 VMP1 VNN2 VPREB3 VRK3 VSIG1 VSIG4 VSIR VSNL1 VSTM2L VSTM4 VTCN1 VWA3A VWA3B VWF WASF3 WDHD1 WDR17 WDR72 WDR86 WFDC1 WFDC10B WFDC2 WFDC3 WIF1 WNT11 WNT2B WNT7B WWC2 XDH XG XKRX XPR1 YBX2 YIPF4 YPEL4 ZBED2 ZBTB16 ZC3H14 ZDHHC14 ZDHHC9 ZEB1 ZEB2 ZG16B ZIC2 ZKSCAN8 ZMYM2 ZNF117 ZNF280B ZNF331 ZNF366 ZNF385B ZNF423 ZNF462 ZNF471 ZNF536 ZNF677 ZNF750 ZNF789 ZNF837 ZNF85 ZPLD1 ZWINT ZYG11A
